Source: Rummagene, which extracts columns of genes from supplementary tables. Genes are given as human symbols even where the study used another organism, and not in the table's order.

Genes (158): AFF4 AHR AHRR AR ARID1A ARID1B ARID2 ARID3A ARNT ATF7 BMI1 BRD3 BRD4 CARM1 CEBPB CEBPG CHD1 CLOCK CREB1 CREBBP CTBP1 CTBP2 CTCF CUX1 DDX20 DPF1 DPF2 E2F1 E2F8 E4F1 EGR1 ELF1 ELK1 EP300 ERG ESRRA FOS FOSL2 FOXA1 FOXK2 FOXM1 GABPA GATA3 GATAD2B GRHL1 GRHL2 GTF2F1 HCFC1 HDAC1 HDAC2 HDGF HES1 HSF1 JUN JUNB JUND KDM5B KDM6A KLF10 KLF4 KLF9 MAFK MAX MAZ MBD2 MBD3 MED1 MED12 MEN1 MLLT1 MNT MSX2 MTA1 MTA2 MTA3 MYC NBN NCOA1 NCOA2 NCOA3 NEUROD1 NFIB NFXL1 NIPBL NONO NR2F2 NR3C1 NR5A2 NRF1 NRIP1 OVOL1 PAX8 PKNOX1 PML PRKDC RAD21 RAD51 RB1 RCOR1 RELA REST RFX1 RFX5 RUNX1 SIN3A SIX2 SMARCA4 SMARCA5 SMARCB1 SMARCC1 SMARCD3 SMARCE1 SMC1A SNIP1 SP1 SPDEF SREBF1 SRF STAG1 STAT3 SUZ12 TAF1 TARDBP TCF12 TCF7L2 TEAD4 TFAP2A TFAP2C TLE3 TP53 TRIM22 TRPS1 YAP1 YBX1 YY1AP1 ZBTB1 ZBTB11 ZBTB33 ZBTB40 ZBTB7B ZFX ZHX2 ZKSCAN1 ZMYM3 ZNF143 ZNF207 ZNF217 ZNF24 ZNF444 ZNF507 ZNF512B ZNF574 ZNF579 ZNF592 ZNF687 ZNF8 ZSCAN2 ZXDC
Column: Supplemental_Table_S6.xlsx-Supplemental_Table_S6-Unnamed_1

Paper: PMC12212081
